Paper: PMC6544546 (part 3 of 3)
Source: Rummagene, which extracts columns of genes from supplementary tables. Genes are given as human symbols even where the study used another organism, and not in the table's order.

Column: EMS81327-supplement-Supplementary_Table_4.xlsx-COPs-gene
Caption: RNA markers for the individual sub-clusters within the OL lineage (Fig.1d, Extended Fig.1c and **Supplementary Table4**)
Genes (205): DGKI, PTPRG, BASP1, PID1, LRP1B, ATRNL1, HIF3A, DAB1, LRRC4C, RALYL, BRINP3, MAML2, PARD3, CDH10, NAV2, SLC35F3, SNAP25, NRCAM, MDGA2, NRGN, TSPYL1, CERS6, GRM7, GRIA4, FGF12, MEGF11, LRRTM4, SOX5, ALK, LRRK2, TOX, PPP3CA, PLPP4, CHRM5, ATP2B1, UST, PLCB1, RUNX1T1, LRFN5, GRIA3, CACNA1A, NRG3, DCC, CTNNA2, CST3, ITPR2, TMEM132B, ARHGAP31, NALF1, ZEB1, CSMD2, ZFPM2, DLGAP1, SERPINE2, SHISA9, CNTNAP5, TMEM132D, SMOC1, CPE, KAZN, PTPRZ1, LY6H, MAP2, CHST11, NLGN4X, PAK3, KCNIP1, SCN2A, TNK2, KALRN, FAM110B, RIMS1, GRID2, CNTN4, CSMD1, PDE7B, LSAMP, CSGALNACT1, VSNL1, KIF26B, TRIO, COL11A1, SLC8A1, NEBL, NTRK3, LRP1, PCDH7, STMN2, C1orf21, KIAA1217, RNF150, ABHD2, NCALD, DPP6, ADGRG1, TAFA2, SYT1, SLC35F1, KCND2, XKR4, CELF2, BAALC, PDZRN4, SEMA5A, LUZP2, TSPAN7, GRIK1, HECW1, MPPED2, THRB, USP24, BCAN, CDH13, RAB31, PCDH15, NXPH1, MMP16, CACNA2D3, SNTG1, FLRT2, FGF14, MYT1L, SOX6, SCN1A, NTRK2, SORBS1, GRM5, PITPNC1, OXR1, LRRC7, SDC3, SLC2A13, SATB1, SORCS3, NOVA1, TRIM9, NKAIN3, PTPRT, SCN3A, CA10, ARPP21, CTNND2, GRIN2B, TMEM132C, CAMK1D, CHL1, OPHN1, KCNIP4, RORA, TMEM178B, TNR, HS6ST3, NRXN1, RGS7, SGCZ, RAPGEF4, PDZD2, KCNMA1, SLC1A2, CADPS, STXBP5L, RIMS2, PDGFRA, DPP10, ASTN2, VCAN, CSRNP3, NTNG1, GRIK2, PDE8B, GPM6A, SPARCL1, EPN2, OPCML, SORCS1, NOL4, KHDRBS3, LHFPL3, SLC24A3, KLF12, CHN1, GABRB1, GRIA2, PTPRN2, CSMD3, SHC3, SEZ6L, ADARB2, DGKG, SEMA3E, NLGN1, UNC80, CNTN1, LRRN1, CDK14, DSCAM, CCSER1, DDAH1, GABRB3, ADGRL3, MEF2C, GPR158, BEX1, XYLT1, MARCKS

Column: EMS81327-supplement-Supplementary_Table_4.xlsx-Oligo1-gene
Caption: RNA markers for the individual sub-clusters within the OL lineage (Fig.1d, Extended Fig.1c and **Supplementary Table4**)
Genes (216): KNOP1, KIZ, TLN2, CFTR, PRUNE2, RNF220, DYNC1I1, TESK2, AFDN, CHN2, DPYSL5, PLEKHH1, ITGA2, CAPN3, PIEZO2, ZNF708, ZDHHC20, CCDC91, HECTD4, AGPAT4, ERC1, DLG2, MYO1E, QKI, RCAN2, FAR1, IQGAP1, PPP2R2B, PCSK6, BAZ2B, NSMCE2, PREX2, DTNB, SESN1, ACYP2, NEGR1, PDE8A, MITF, CTNNA3, DPYD, GSK3B, SOBP, IGSF11, UVRAG, TANC2, SPIN1, ANKRD36C, MAP3K7, DST, DICER1, LRP2, STK39, NRXN3, WDFY2, CYRIB, AKAP9, RALGAPA1, KIF5C, RAB30, C10orf90, MAN2A1, CCNY, PHACTR1, MOB3B, RASGRF2, PSEN1, GNG7, USP31, RBFOX1, ST6GALNAC3, SYNJ2, PKP4, SSBP2, PRR5L, SEMA5A, RAPGEF5, ARHGAP22, LRRFIP2, USP32, ZDHHC14, PDE1A, PLEKHG1, TANC1, SNX29, ADAM10, SPATA6, ZKSCAN1, HS3ST5, TTLL11, WSB1, CTTNBP2, RPS6KA5, DNAAF9, DLC1, GLDN, DLG1, CDH20, MAP7, TRPS1, MYO1D, SAMD12, SLCO3A1, RSRP1, ARHGAP21, NFE2L2, COL16A1, SLC13A3, S100B, APBB2, FRMD4B, DNM3, TBC1D12, BTBD9, AAK1, FMNL2, ASPA, PADI2, MAPRE2, MVB12B, SH3TC2, CBFA2T2, SNCA, SERPINI1, KIDINS220, ANKRD18A, SUPT3H, FRMD5, HHATL, CDKAL1, FHIT, EPB41L2, SASH1, CDK18, PPP1R12B, ST18, LPP, PEX5L, MOBP, PDE4B, SHROOM4, NCKAP5, TTLL5, LRRTM3, PRKCA, TSPAN5, ABCA5, ACTN2, KCTD8, DMXL1, MICAL3, DOCK3, DSCAML1, MOG, SLC5A11, MAGI2, KIF21A, POGZ, SLC25A29, LGR5, DOCK10, SLC39A11, BBS9, MEIS1, FGD4, LDB3, NTM, KLF7, NASP, PDE4D, ZCCHC7, ZFYVE16, GAB2, NKAIN2, RNF144A, GAB1, FAM13C, SH3KBP1, MAPK10, BCAS1, PPFIBP1, MEGF10, CEP170, MAGI1, AFF3, UBE2E2, RASGRF1, ANKH, PLCL1, JAZF1, MAP4K4, DTNA, MACROD2, HERC4, PLPP1, NT5DC1, SMURF1, CORO2B, ITCH, STAT2, PXK, CNTNAP4, DOCK5, RAD51B, FAM171A1, MBD5, MACF1, SGMS1, LRRC63, MGAT5, TMEM165, BAIAP2L2, OTUD7A, CNTNAP2, FBXO32, ATP10B, SLC25A13

Column: EMS81327-supplement-Supplementary_Table_4.xlsx-Oligo2-gene
Caption: RNA markers for the individual sub-clusters within the OL lineage (Fig.1d, Extended Fig.1c and **Supplementary Table4**)
Genes (35): AMER2, HSPA1A, MID1IP1, PTPN13, CLU, PTPRK, CDH19, JUND, CRYAB, ABCA6, SLC38A2, AGTPBP1, KCNMB4, PDK4, SPOCK1, PSAP, TLE4, NDRG1, CAMK2N1, HSP90AB1, EFHD1, LRRC7, SGK1, KLHL32, NDRG2, VRK2, TUBB4A, HSP90AA1, PLXDC2, SUN2, ARAP2, ERBIN, PHLDB1, ENOX1, BIN1

Column: EMS81327-supplement-Supplementary_Table_4.xlsx-Oligo3-gene
Caption: RNA markers for the individual sub-clusters within the OL lineage (Fig.1d, Extended Fig.1c and **Supplementary Table4**)
Genes (63): PTMA, UGT8, CNP, OPALIN, LGI3, SIK3, TMEM123, CTNND2, APLP1, TRIM2, MAPK8IP1, KANK1, PTN, NFASC, ERBB4, TUBB4A, SLC12A2, BIN1, TMEM151A, HHIP, SH3GL3, PHLDB1, APBB1, MAL, ABCA2, ELOVL1, ZEB2, REEP3, CNTN1, GAS7, FUT8, NLGN1, SEMA4D, PLP1, KCTD8, LMTK1, MYRF, ZDHHC9, MAG, CSRP1, TF, TNIK, SRCIN1, PCBP4, OLIG1, SIRT2, LSAMP, ANK3, KCNH8, CNTN2, ANO4, TMEFF2, CARNS1, PPP1R14A, TPPP, PPP1R16B, VWA1, SCD, LAMP1, UNC5C, KIAA0930, CREB5, SOX8

Column: EMS81327-supplement-Supplementary_Table_4.xlsx-Oligo4-gene
Caption: RNA markers for the individual sub-clusters within the OL lineage (Fig.1d, Extended Fig.1c and **Supplementary Table4**)
Genes (28): KIRREL3, CADM2, PPP2R2B, NCAM2, TTLL7, KCNH8, UNC5C, SLC24A2, PHLPP1, ARAP2, SIK3, MARCHF1, TMEFF2, PLXDC2, ANO4, EXOC6B, HHIP, IL1RAPL1, CREB5, OPALIN, SPOCK1, ANK2, KIAA0930, ANK3, PALM2AKAP2, AUTS2, CLDN11, SPOCK3

Column: EMS81327-supplement-Supplementary_Table_4.xlsx-Oligo5-gene
Caption: RNA markers for the individual sub-clusters within the OL lineage (Fig.1d, Extended Fig.1c and **Supplementary Table4**)
Genes (193): RBFOX1, APLP1, DPYSL5, B3GAT1, SELENOP, DOHH, KIF1A, TUBA1A, C1orf198, SYNJ2, LDLRAD3, ACTN4, KLK6, ARHGAP22, CDKN1C, MAP6D1, NDUFAF3, PDE4D, TMBIM6, GSN, SCD, UCHL1, SOBP, ANKH, CDC42EP1, DDR1, FAM171A1, WIPF1, FBXO32, HSPA2, LANCL1, GPIHBP1, INF2, PPDPF, MAP1B, ANKRD18A, NICOL1, RASGRF1, TNFRSF21, ATP1B1, SIRT2, SNORC, TMSB4X, MACROD2, TUBB2B, PRDX1, SASH1, BOK, CARNS1, FAR1, TBC1D12, S100B, IFNGR1, MAP1A, PEA15, RAPGEF5, C1orf122, CDC42, GNAI2, SCRG1, PCSK6, RASSF2, PAQR6, SPP1, PLEKHG1, LGR5, USP31, CORO2B, DTNB, DTNA, DLC1, ELOVL5, PEBP1, EPB41L3, ARL8A, ELOVL1, MAG, TMEM151A, CHADL, MYLK, AKAP11, KCNJ10, TANC2, LRRC63, LGALS1, PARP1, SPARC, GLTP, MPC1, CNTNAP2, SAMD12, GAPDH, ENPP4, MARCKSL1, TBCB, GNG7, SBDS, SLC5A11, TLN2, STAT2, GATM, GLUL, SYPL1, TMC6, MAP7D1, RASGRF2, LIPE, NENF, CLDND1, ROGDI, NT5DC1, RPS6KA2, TMEM178A, CD164, CLCN3, ACTG1, UGT8, KIF21A, MVB12B, ZDHHC20, TTLL5, AFF3, TMEM125, FEZ1, NACAD, LGALS3BP, ABCA6, ABHD17A, MAN2A1, RHOB, ACTB, CEP170, TUBA1B, TF, CPD, TUBB4A, SLC25A29, KIF5C, CD47, TMEM59, PACS2, LDB3, FIS1, ST6GALNAC3, FGFR2, GPX4, SH3BGRL3, MAPK8IP1, HHATL, FMNL2, PCSK1N, PPP1R14A, DNAJB2, NRBP2, S100A1, PADI2, PLEKHB1, SCCPDH, AGPAT4, PAQR8, ERMN, DHCR24, FTL, ZDHHC14, MORF4L1, PLP1, PRR5L, SCOC, ABCA2, BSG, TTYH1, STMN4, ANLN, CNTN2, TIMP2, GJB1, ENPP6, SERPINI1, MAPRE2, HCN2, COL18A1, MIF, PFN1, PAQR4, ETFB, KCTD8, BACE1, HAPLN2, SEMA4D, TUBB, CNTNAP4, NEGR1, CDK18

Column: EMS81327-supplement-Supplementary_Table_4.xlsx-Oligo6-gene
Caption: RNA markers for the individual sub-clusters within the OL lineage (Fig.1d, Extended Fig.1c and **Supplementary Table4**)
Genes (83): FTL, PSMB1, TPPP3, RPSA, PLPP2, COX5B, PLXDC2, BTF3, COX7A2, APOD, PTN, CFL2, PPA1, GABARAPL2, NDUFS5, RPL7, PALM2AKAP2, MAL, PARK7, SEPTIN4, UBB, PTGDS, RPL30, RPL21, COX6C, SRP14, RPL19, RPL7A, DBI, FAU, STARD13, ARL6IP5, PSMA7, HEPN1, COX4I1, RPL11, RPL10A, PEBP1, CBR1, SKP1, CRYAB, B2M, NDUFB7, ZNF565, RNASE1, OPALIN, TALDO1, CHCHD2, CSRP1, COXFA4, ATOX1, CD9, RPS3A, SPCS1, CKB, EIF1, RPS4X, TMEM258, POLR2I, SOD1, FTH1, PRDX1, CNDP1, RPL10, H3-3B, RPL13A, TOMM7, NINJ2, BEX3, HHIP, PHYHIPL, RPS5, RPS6, RPS27A, CD63, DYNLL1, RGCC, GSTP1, HINT1, KIAA0930, RPL8, CUTA, ANO4

Column: EMS81327-supplement-Supplementary_Table_4.xlsx-imOLGs-gene
Caption: RNA markers for the individual sub-clusters within the OL lineage (Fig.1d, Extended Fig.1c and **Supplementary Table4**)
Genes (129): ARHGAP24, CELF2, MGAT4A, RTTN, DOCK4, PTPRJ, BMP2K, AOAH, CSF2RA, PACS1, SH3BGRL, ANKRD44, KCNIP4, APOE, RUNX1, SLCO2B1, RNF213, ST6GAL1, RAPGEF1, SH3RF3, GALNT2, CAMK1D, P2RY12, LHFPL2, ETV6, MEF2A, AKAP13, NPL, FMNL3, C3, ITPR2, TBC1D22A, CD74, SAT1, NRG3, EML4, ARL15, PLCB1, TMSB10, PTPRC, OLR1, DOCK8, IFNGR1, MAML2, DPP10, CYFIP1, TAB2, APBB1IP, CHST11, TBXAS1, CSGALNACT1, A2M, OXR1, RBM47, BACH1, SRGAP2, BNC2, LRCH1, HIF1A, SYT1, LRMDA, MSR1, FYB1, SUSD6, HDAC9, SORL1, KCNMA1, MAP3K5, DIAPH2, FGD4, MEF2C, TGFBR1, RASSF8, ZFHX3, ATG7, GRID2, SYNDIG1, PAG1, PCNX2, SKAP2, SLC8A1, SAMSN1, FAM149A, FRMD4A, LAPTM5, RGS1, GNB4, HS3ST4, CSF1R, PELI1, PLXDC2, ATP8B4, FMN1, SLC1A3, LY86, APOC1, C1QB, PPP3CA, FOXN3, FCHSD2, ARHGAP26, ADAM28, CTNNA2, DISC1, NALF1, ARHGAP15, SLC4A7, NHSL1, CEBPD, DOCK2, NAV3, SFMBT2, INPP5D, MAML3, SPARCL1, DSCAM, RAB31, SRGN, ABCC4, RASAL2, CYRIB, ABR, IFI16, GPX1, LDLRAD4, KCNQ3, CSMD1, LIMS1, ZFP36L1

Column: EMS81327-supplement-Supplementary_Table_4.xlsx-OL_lineage_markers-OPCs
Caption: RNA markers for the individual sub-clusters within the OL lineage (Fig.1d, Extended Fig.1c and **Supplementary Table4**)
Genes (12): NXPH1, LHFPL3, HIF3A, CA10, PTPRZ1, PDGFRA, ITPR2, VCAN, SNTG1, MEGF11, PCDH15, SOX6

Column: EMS81327-supplement-Supplementary_Table_4.xlsx-OL_lineage_markers-COPs
Caption: RNA markers for the individual sub-clusters within the OL lineage (Fig.1d, Extended Fig.1c and **Supplementary Table4**)
Genes (9): ST18, CHRM5, PLP1, DYSF, MAG, CNP, RYR2, MOBP, PLEKHG3

Column: EMS81327-supplement-Supplementary_Table_4.xlsx-OL_lineage_markers-imOLG
Caption: RNA markers for the individual sub-clusters within the OL lineage (Fig.1d, Extended Fig.1c and **Supplementary Table4**)
Genes (11): C3, ELL2, CD74, DOCK8, PLXDC2, APOE, LRMDA, ARHGAP24, MEF2C, APBB1IP, PTPRC

Column: EMS81327-supplement-Supplementary_Table_4.xlsx-OL_lineage_markers-Oligo1
Caption: RNA markers for the individual sub-clusters within the OL lineage (Fig.1d, Extended Fig.1c and **Supplementary Table4**)
Genes (8): PLEKHG1, MYO1D, PDE1A, RASGRF1, AFF3, RBFOX1, FAM13C, FBXO32

Column: EMS81327-supplement-Supplementary_Table_4.xlsx-OL_lineage_markers-Oligo6
Caption: RNA markers for the individual sub-clusters within the OL lineage (Fig.1d, Extended Fig.1c and **Supplementary Table4**)
Genes (6): LPAR1, LIPA, CNDP1, EFHD1, COL4A5, OPALIN

Column: EMS81327-supplement-Supplementary_Table_4.xlsx-OL_lineage_markers-COPs_Oligo6
Caption: RNA markers for the individual sub-clusters within the OL lineage (Fig.1d, Extended Fig.1c and **Supplementary Table4**)
Genes (6): TP53TG5, SOD1, HHIP, COX5B, KIAA0930, CBR1

Column: EMS81327-supplement-Supplementary_Table_4.xlsx-OL_lineage_markers-imOLG_COPs_Oligo6
Caption: RNA markers for the individual sub-clusters within the OL lineage (Fig.1d, Extended Fig.1c and **Supplementary Table4**)
Genes (6): RTTN, PALM2AKAP2, LMTK1, CFL2, PLXDC2, TPPP3

Column: EMS81327-supplement-Supplementary_Table_4.xlsx-OL_lineage_markers-Oligo1_Oligo_5
Caption: RNA markers for the individual sub-clusters within the OL lineage (Fig.1d, Extended Fig.1c and **Supplementary Table4**)
Genes (5): RBFOX1, MYLK, RASGRF2, SLC5A11, SAMD12

Column: EMS81327-supplement-Supplementary_Table_6.xlsx-COP-Unnamed_0
Caption: myelin protein genes were upregulated in mature OL in MS (Fig.3e, Extended Fig.8h and **Supplementary Table6**)
Genes (94): TMSB4X, CAPN3, SAMD12, FTH1, NLRP1, SCG5, LRP1B, ATP5PD, FEZ1, SRSF5, CRBN, EMC7, POMP, YWHAH, RNASE1, AIMP1, PRUNE2, CWC15, CHCHD2, PDCD7, PPP2R2B, HINT1, TPI1, RPS13, CHMP2A, ST3GAL5, FTL, ARL6IP5, HSPA8, SPP1, CLMN, OCIAD1, EID1, RPS27A, AZGP1, KNOP1, OFD1, PSMC5, RPS6, COX5B, SYNJ2, CECR2, EVA1C, MAP4, BAIAP2L2, PTGDS, SARAF, TXN, NDUFS4, NDUFC2, COXFA4, BEX3, SOD1, PDE8A, ERBIN, HMGN3, CKB, ENO2, RPS3A, DYNC1H1, TMIGD3, CRYAB, GABARAPL2, BLTP1, LRP2, COX4I1, PRDX1, RPL32, APOD, SLC25A46, PLEKHG3, LHFPL3, PEBP1, SQSTM1, RPS7, RPL21, LDB3, GLDN, PTPRZ1, METAP2, RPL13A, C11orf58, STMN2, SORCS2, MAL, CFTR, CHRM5, RPL7, RETREG1, PFDN5, GOLGB1, CD9, FKBP3, ADD1

Column: EMS81327-supplement-Supplementary_Table_6.xlsx-Oligo1-Unnamed_0
Caption: myelin protein genes were upregulated in mature OL in MS (Fig.3e, Extended Fig.8h and **Supplementary Table6**)
Genes (37): RPLP1, KCNMB4, ZNF609, MGAT5, KNOP1, TMEM135, PPP1R14A, LRP2, PTMA, HHATL, RPS19, BAIAP2L2, PSEN1, ABCA2, ERC1, ACTN2, CNTNAP2, APLP1, CNP, RPLP2, DTNB, CBFA2T2, VWA1, AKAP9, FMN1, HSPA1A, CAPN3, CFTR, GRID2, ZDHHC20, SLC39A11, CYRIB, ACTB, SH3TC2, MAG, TUBB4A, NTM

Column: EMS81327-supplement-Supplementary_Table_6.xlsx-Oligo2-Unnamed_0
Caption: myelin protein genes were upregulated in mature OL in MS (Fig.3e, Extended Fig.8h and **Supplementary Table6**)
Genes (18): CNDP1, RPL21, FTH1, LRP1B, PABPC1, TUBB4A, S100B, HSP90AB1, PDE1A, NRXN3, NCKAP5, DOCK5, KCNMB4, CAPN3, CNTNAP2, PALM2AKAP2, RPS18, RPS12

Column: EMS81327-supplement-Supplementary_Table_6.xlsx-Oligo3-Unnamed_0
Caption: myelin protein genes were upregulated in mature OL in MS (Fig.3e, Extended Fig.8h and **Supplementary Table6**)
Genes (10): HSP90AA1, LRP2, PPA2, SPP1, CCNI, STXBP6, PIEZO2, SELENOP, HSPA1B, HSPA1A

Column: EMS81327-supplement-Supplementary_Table_6.xlsx-Oligo4-Unnamed_0
Caption: myelin protein genes were upregulated in mature OL in MS (Fig.3e, Extended Fig.8h and **Supplementary Table6**)
Genes (18): PLXDC2, HSPA1A, CNP, GRID2, KNOP1, MAG, PRUNE2, KCTD8, ACTB, H3-3B, CNTNAP2, KCNMB4, LRP1B, PIEZO2, NCKAP5, UBB, EDF1, ADD1

Column: EMS81327-supplement-Supplementary_Table_6.xlsx-Oligo5-Unnamed_0
Caption: myelin protein genes were upregulated in mature OL in MS (Fig.3e, Extended Fig.8h and **Supplementary Table6**)
Genes (25): ACSBG1, VWA1, MGAT5, BAIAP2L2, HSPA8, CA2, APOD, PDE1C, NRXN3, RBFOX1, PCSK1N, CARNS1, MAPK8IP1, GPD1, NDRG2, HSPA1A, HSPA1B, GRID2, KNOP1, MDGA2, DHCR24, BEX3, SCRG1, HSP90AA1, RGCC

Column: EMS81327-supplement-Supplementary_Table_6.xlsx-Oligo6-Unnamed_0
Caption: myelin protein genes were upregulated in mature OL in MS (Fig.3e, Extended Fig.8h and **Supplementary Table6**)
Genes (15): SPP1, FMN1, CAPN3, HSPA1B, LRP2, BAIAP2L2, CNTNAP2, PLXDC2, HSPA1A, HHATL, LRP1B, PTPRJ, KNOP1, CHRM5, GRID2

Column: EMS81327-supplement-Supplementary_Table_6.xlsx-ImOlG-Unnamed_0
Caption: myelin protein genes were upregulated in mature OL in MS (Fig.3e, Extended Fig.8h and **Supplementary Table6**)
Genes (35): ADD1, BAIAP2L2, SLC4A8, CAPN3, NRDC, PNISR, ACTB, TNR, AAK1, HSPA1B, NTM, H2AC6, BCAN, NRXN1, KNOP1, BCL6, LRRTM3, TMIGD3, UBC, PTMA, LRRC7, APOC1, APLP1, HIP1R, MLLT3, FCHSD2, RPS19, TLN2, LHFPL2, ARGLU1, HSPA1A, NFIA, APOE, CFTR, EPN2

Column: EMS81327-supplement-Supplementary_Table_7.xlsx-COP-Unnamed_0; EMS81327-supplement-Supplementary_Table_7.xlsx-COP-Unnamed_7
Caption: levels were also observed in specific OL sub-clusters for KIRREL3 and CDH20 (Fig.4b and **Supplementary Table7**)
Genes (6): TSTD3P, ST6GALNAC4, STOM, DHX57, B3GALT6, GUCA1B

Column: EMS81327-supplement-Supplementary_Table_7.xlsx-Oligo2-Unnamed_7
Caption: levels were also observed in specific OL sub-clusters for KIRREL3 and CDH20 (Fig.4b and **Supplementary Table7**)
Genes (29): GALNT13, FAM13C, MOB3B, CIRBP, KLK6, ACTB, RPL10, PPDPF, CYP7B1, FTH1, PPP1R14A, PTMA, SLC38A2, KIRREL3, POLR2F, SELENOW, ZEB2, SLC26A3, H3-3B, MARCKSL1, RASGEF1B, RBMX, ATF4, CRYAB, ACTG1, SYNDIG1, KNOP1, S100B, NLGN1

Column: EMS81327-supplement-Supplementary_Table_7.xlsx-Oligo3-Unnamed_0
Caption: levels were also observed in specific OL sub-clusters for KIRREL3 and CDH20 (Fig.4b and **Supplementary Table7**)
Genes (29): MAN2A2, USP2, ITGA2, SOCS3, YPEL3, MDGA2, COPB2, MCPH1, CREB3, ARPC5, PLCB1, HACL1, CA11, ABCA1, ABCA8, CRIM1, TMEM14C, PDK4, DFFB, SGCZ, PABPC4, FMN1, RGMA, TMPRSS5, ALDH2, MARK4, LUZP2, MEST, ITGB1BP1

Column: EMS81327-supplement-Supplementary_Table_7.xlsx-Oligo3-Unnamed_7
Caption: levels were also observed in specific OL sub-clusters for KIRREL3 and CDH20 (Fig.4b and **Supplementary Table7**)
Genes (40): HACL1, TBCB, ITGB1BP1, VRK2, USP2, DPYSL5, FMN1, ABCA8, PABPC4, CTNNA3, DFFB, ABCA1, MAN2A2, MARK4, TMEM14C, ALDH2, RGMA, SGCZ, CRIM1, MDGA2, DOCK5, CDH20, MEST, MCPH1, YPEL3, ITGA2, PLCB1, ARPC5, PDK4, PDE1A, TMPRSS5, CA11, LUZP2, COPB2, TPPP3, SPP1, KIRREL3, PPDPF, CREB3, SOCS3

Column: EMS81327-supplement-Supplementary_Table_7.xlsx-Oligo4-Unnamed_7
Caption: levels were also observed in specific OL sub-clusters for KIRREL3 and CDH20 (Fig.4b and **Supplementary Table7**)
Genes (6): SGCZ, NDRG1, LSAMP, MDGA2, HSPA1A, HSP90AA1

Column: EMS81327-supplement-Supplementary_Table_7.xlsx-Oligo5-Unnamed_7
Caption: levels were also observed in specific OL sub-clusters for KIRREL3 and CDH20 (Fig.4b and **Supplementary Table7**)
Genes (5): DHCR24, PABPC1, UTY, FTL, H3-3B

Column: EMS81327-supplement-Supplementary_Table_7.xlsx-Oligo6-Unnamed_0
Caption: levels were also observed in specific OL sub-clusters for KIRREL3 and CDH20 (Fig.4b and **Supplementary Table7**)
Genes (37): GRIK2, GRIN2A, UGT8, FRY, SQLE, CFAP97, RPL36A, SDF2, HMGCS1, SGCZ, PLP1, FCHO2, MDGA2, HSPA1A, ERBB4, HSPA1B, COPS4, GPATCH3, SMOC1, NKAPL, HIVEP1, TMEM178A, GPATCH11, ABRAXAS2, JAK1, WDR83OS, CNTN1, KCTD5, TP53INP2, LUZP2, TF, PLCB1, RPTOR, CA11, SCD, ASPNAT, STK4

Column: EMS81327-supplement-Supplementary_Table_7.xlsx-Oligo6-Unnamed_7
Caption: levels were also observed in specific OL sub-clusters for KIRREL3 and CDH20 (Fig.4b and **Supplementary Table7**)
Genes (39): PLCB1, STK4, ABRAXAS2, SQLE, KCTD5, MDGA2, GRIK2, GPATCH11, HIVEP1, SDF2, PLP1, HSPA1B, WDR83OS, SCD, HMGCS1, LUZP2, FCHO2, RPL36A, SGCZ, HSP90AA1, ERBB4, CNTN1, NKAPL, NLGN1, UGT8, GPATCH3, ASPNAT, RPTOR, CFAP97, GRIN2A, TF, COPS4, SMOC1, TMEM178A, FRY, TP53INP2, JAK1, CA11, HSPA1A
